Source: Rummagene, which extracts columns of genes from supplementary tables. Genes are given as human symbols even where the study used another organism, and not in the table's order.

Genes (27): H3C3, NF1, PTPN11, CIC, MAP2K1, KRAS, FGFR3, PIK3R1, PPM1D, NTRK3, TSC2, PIK3CA, H3-3A, NOTCH1, PEG3, FGFR4, MYC, PDGFRA, SMARCA4, H3C2, FGFR1, PTEN, CDKN2A, TP53, ACVR1, TOP3A, ATRX
Column: BPA-33-e13153-s001.docx-0-ID; BPA-33-e13153-s001.docx-1-ID; BPA-33-e13153-s001.docx-2-ID
Caption: molecular characteristics of H3 K27M‐mutant spinal cord diffuse glioma (Figures 2A and S2A, Table **S4**)  Table S4. the molecular features of all cases with panel sequencing results  Click here for additional data file

Genes (52): PDGFRA, H3-3A, YAP1, MYCN, CDKN2A, BCOR, FBXW7, PEG3, FGFR4, MYBL1, KRAS, TSC2, RB1, IDH2, PIK3CB, ATRX, PPM1D, KIT, PIK3R1, NTRK3, CDK6, PTEN, TERT, ACVR1, MYB, NTRK2, MAP2K1, FGFR3, KMT5B, NOTCH1, EGFR, CDK4, NF1, NRAS, PIK3CA, FGFR1, H3C3, TOP3A, PTPN11, SMARCB1, H3C2, CIC, BRAF, FUBP1, IDH1, TP53, FGFR2, SMARCA4, TSC1, MET, MYC, CDKN2B
Column: BPA-33-e13153-s003.docx-0-genes_or_chromosomes
Caption: CNVkit. The target genes and chromosomes in the designed panel are summarized in Table **S2**  Table S2. Target list of targeted sequencing  Click here for additional data file

Paper: PMC10307522
